Paper: PMC12323984
Source: Rummagene, which extracts columns of genes from supplementary tables. Genes are given as human symbols even where the study used another organism, and not in the table's order.

Column: medi-104-e42254.nxml-Table_1-Gene
Genes (10): HDAC2, SOCS3, NCOR2, VEGFA, VDR, JUN, IL1A, EDN1, MMP1, NOD2
